Paper: PMC11056123
Gene lists read by software from the paper's tables and supplementary files (Rummagene). Names were converted to human gene symbols, whatever the organism studied; row order is not kept.

Column: JAH3-13-e032079.nxml-Table-Primer_siRNA
Genes (21): CYBB ITPR1 ITPR2 ITPR3 NOX1 NOX4 SOD1 SOD2 SOD3 TRPA1 TRPC1 TRPC3 TRPC4 TRPC5 TRPC6 TRPC7 TRPM2 TRPV1 TRPV2 TRPV3 TRPV4
